Source: Rummagene, which extracts columns of genes from supplementary tables. Genes are given as human symbols even where the study used another organism, and not in the table's order.

Genes (35): A1BG, AATF, ABAT, ADAMTS2, ADNP, AGPAT3, AK4, APH1A, ARHGEF9, CAMTA1, CEP290, CRB1, ELK1, ENO2, FASLG, FOSB, GALNT16, GFI1B, HR, LGALS3BP, LOX, NGF, NOD2, PEA15, PHB2, PLEKHM1, RELN, SCN2A, SKI, SNRPN, SRPRA, TCF4, THAP2, UBE2L6, ZNF565
Column: 41593_2022_1161_MOESM2_ESM.xlsx-Table_S3-Genes
Caption: hiPSC-derived glutamatergic neuron and PBMC cohorts respectively, comprised of combat veterans with (n = **1**)  Supplementary Table 1. Comparison of clinical characteristics of veterans with and without PTSD. Supplementary Table 2. a, Demographic information and PTSD severity of individuals included within this dataset. b, Data dictionary of terms used in demographic feature table. Supplementary Table 3. Curated disorder-associated gene sets. Supplementary Table 4. Results from meta-analysis of differential expression by batch for PBMCs and NGN2-neurons treated with HCort.-based meta-analysis was conducted using METAL with a Cochran’s Q test for heterogeneity. a, Meta-analysis results for PBMCs treated with 2.5 nM DEX. b, Meta-analysis results for PBMCs treated with 5 nM DEX. c, Meta-analysis results for PBMCs treated with 50 nM DEX. d, Meta-analysis results for NGN2-neurons treated with 100 nM HCort. e, Meta-analysis results for NGN2-neurons treated with 1,000 nM HCort. Supplementary Table 5. a,b, GO enrichment results of coregulated expression modules that vary significantly in PBMCs treated with DEX (a), and NGN2-neurons treated with HCort (b). Supplementary Table 6. a,b, Results from meta-analysis of PTSD-effect differential expression by batch for NGN2-neurons treated with 100 nM (a) and 1,000 nM of HCort (b). Sample size-based meta-analysis was conducted using METAL with a Cochran’s Q-test for heterogeneity

Genes (35): A2M, ADA, ADAMTS2, ANK2, ARX, ATG16L1, BAX, C1QB, CACNA1C, CAMKV, CNP, CNTNAP2, DIMT1, FLNA, GALE, GTF2E1, HSBP1, IFI6, ILKAP, KDM5C, KLRB1, LDB3, LRRC37A2, MAD1L1, MMACHC, NRIP1, OSER1, SERPINH1, SERTAD4, SIGIRR, SLC26A11, SLC44A3, SPARC, SYNGAP1, ZNF276
Column: 41593_2022_1161_MOESM2_ESM.xlsx-Table_S3-Unnamed_3

Genes (35): ADAM15, ADK, ADSL, AKAP9, ANKRD11, BAG3, BMP2K, CASP3, CDKL5, CHD8, COL4A1, ESCO1, FADS1, FBLN7, FBXO38, FUCA1, HTR1D, IFT20, IL23R, ISG15, ITGA5, LGR6, LOC728743, LRP1, MAD1L1, MKKS, OXTR, PHF2, POMGNT1, RGL1, SHANK2, SLX4, SMARCA1, SPOCK2, TSC22D1
Column: 41593_2022_1161_MOESM2_ESM.xlsx-Table_S3-Unnamed_4

Genes (37): AADACL2, ABCG2, ADCY3, ADNP, AGTR2, AKAP6, AP2S1, ARG1, ARID1A, ARID1B, ATF5, ATP8B1, CARD9, CASP6, CCDC137, CHIC2, CRHR1, CXCL8, FMR1, GTF3A, HSPB1, IGFBP4, KCNQ2, LRP8, MTMR12, MYO15A, NLGN4X, PCDHA1, PLD4, RPE65, SEMA7A, SHROOM4, STX3, SULT1B1, TRAIP, TSC1, XAF1
Column: 41593_2022_1161_MOESM2_ESM.xlsx-Table_S3-Unnamed_5

Genes (39): AANAT, ADCY7, ADORA2A, AHCTF1, ALDH5A1, ALOX12B, ANK2, ARF3, ARHGAP6, ARID1B, ARRDC3, AXIN1, CACNB2, CCL4, DPYD, EEF1A2, GABRB3, IFIT3, KPNA1, MED24, OPCML, PCDH19, PGRMC1, PHF21A, PIGV, PLXNB1, POLR1E, POLR3A, RASEF, RCSD1, RPS7, RRM2B, SCRN1, SEC31B, TGM2, TRIM46, TSNARE1, XIAP, ZMIZ1
Column: 41593_2022_1161_MOESM2_ESM.xlsx-Table_S3-Unnamed_6

Genes (38): AARS1, ADO, ADRB2, ARFGEF1, ARHGAP22, ARX, ASAP3, ASH1L, ATR, BAIAP2, BDH2, BLVRA, C4B, DYRK1A, ELK1, FOXD2, IGDCC4, IP6K1, KMT5B, LRRIQ3, MRPS6, NID1, NLRP1, NRXN1, PEX12, PLCB1, PLEKHF1, PLXNA3, POGZ, PRR16, RELN, RSAD2, SBNO2, SCARB1, SLC2A1, TMOD1, UBE3A, ZNF480
Column: 41593_2022_1161_MOESM2_ESM.xlsx-Table_S3-Unnamed_7

Genes (39): AASDH, ADSL, AFF3, AGAP5, ALG9, ASMT, ASXL3, BAZ1B, BCL7A, CAPZA1, DHCR7, DYRK1A, EGR4, EIF5, EXOC3L1, HSF4, ICAM2, IFI44L, IMMP2L, LACC1, MAOB, MET, NFATC2, NFIL3, NGEF, NPHP1, NTNG1, PFDN5, PIK3CG, PLXNA4, PNKP, PPP1R15B, RHOBTB3, RNF2, RYR2, ST3GAL3, TOB2, USP20, ZNF23
Column: 41593_2022_1161_MOESM2_ESM.xlsx-Table_S3-Unnamed_8

Genes (38): ABCA1, AFF2, AFF4, ALDH3B1, ALS2CL, AMZ1, ARID5A, BCL11A, BCL2, CACNA1B, COG4, DIPK2A, DPY19L3, ELK1, FKBP8, FOXO3, FOXP2, FUT1, GPR37, GRIN2B, IMMP2L, LRRIQ3, MBD5, MECP2, MUC19, PGPEP1, PNPO, PRPF39, SERPING1, SMOX, SPACA1, STIL, TCN1, THEM4, TOPORS, URB2, YAP1, ZC3HAV1
Column: 41593_2022_1161_MOESM2_ESM.xlsx-Table_S3-Unnamed_9

Genes (36): AAK1, ABCA12, ACTR1B, ADNP, AGAP1, AKR1C3, ALG6, APEH, BATF2, BBS9, CACNA1E, CCL2, CDC45, CHD4, CRISPLD2, DDX60, DIAPH1, DMPK, ENTREP2, EOMES, EXD3, GMPR, HLA-DRB1, KAT8, KCNJ10, LRPAP1, NRXN1, OPCML, POLR3B, RELN, S100A8, SCN1A, TBR1, TMEM176A, TPH2, TRIM32
Column: 41593_2022_1161_MOESM2_ESM.xlsx-Table_S3-Unnamed_10

Genes (38): ABCA13, ADAMTS9, AGBL4, AHDC1, AP3M2, APOBEC3D, CACNA2D3, CHRNA7, DBT, DMD, FOXP2, H3C10, HNRNPK, IFI35, IFT52, KDM2B, KRTAP19-3, NDRG3, PCDHA1, PCSK7, PLP2, PPAT, RCSD1, SCN2A, SLC25A20, SLC26A11, SLC6A4, SMAD3, SMARCC2, TAGAP, TBR1, THBS1, TLR1, TNFAIP3, TPH1, TRIM32, WDR45, YES1
Column: 41593_2022_1161_MOESM2_ESM.xlsx-Table_S3-Unnamed_11

Genes (38): ABCA1, ABCA2, AGMO, AP4B1, ARID1A, ARPC1B, ASXL3, ATF3, ATP2B2, CACNA2D1, CARTPT, CELF4, CLPB, DPYD, EXD3, GPR65, H6PD, HERC5, HEYL, JADE1, LAMA1, MAD1L1, MTMR9, NISCH, NSD1, OSBPL5, OTX2, PIK3R6, POGZ, PTPRR, RBFOX1, SCAMP5, SCN1A, SLC25A22, SOX6, SPAST, TMEM40, TSC2
Column: 41593_2022_1161_MOESM2_ESM.xlsx-Table_S3-Unnamed_12

Genes (39): ABCB9, ACSS3, ADAR, AGTR2, APOE, ARID1B, ARPC2, CAMK2B, CASP4, CHD2, CNTNAP2, CRHR1, CUL3, DESI1, DMPK, EN2, FAN1, FMR1, FTL, GLIS3, H2BC11, HSPBAP1, JADE2, KLF13, MST1, NRAS, OPCML, PARP14, PRDM8, RAB28, RPE65, SATB2, SEMA4F, SLC27A4, SORD, SPP2, ST3GAL3, TCF4, YBX3
Column: 41593_2022_1161_MOESM2_ESM.xlsx-Table_S3-Unnamed_13

Genes (38): ABCC1, ADRA2A, AHI1, ALDH1A1, ARID2, ATG16L1, B3GLCT, BCKDK, BDNF, CDKN3, CHD8, CRKL, FIZ1, FOXP2, GABRA2, GATAD2B, GSTO2, H2BC13, HDAC4, IFIH1, ING3, INTS5, ITGB4, KATNAL2, KSR1, LPAR1, MBNL1, MTOR, NTRK1, OAS3, PDYN, RPS14, SDF4, SHANK3, ST3GAL6, STXBP1, TNFRSF11B, TRAF7
Column: 41593_2022_1161_MOESM2_ESM.xlsx-Table_S3-Unnamed_14

Genes (39): ABCC12, AGTRAP, ALDH5A1, ATG2A, ATXN7, BCL11A, BDNF, BRD7, CORO1A, CP, CSMD1, GALM, HSPA1B, IFI44L, IL1RAPL1, KCNE4, KCNJ10, KLHL18, LMTK2, MBTPS1, MET, METTL1, MICU2, MYO19, NAA10, NRXN1, PIK3CB, PITPNC1, RCSD1, SEC24C, SETD5, SP140, SPACA1, STX1A, SUCLA2, SZT2, TMEM263, TSNARE1, ZBTB4
Column: 41593_2022_1161_MOESM2_ESM.xlsx-Table_S3-Unnamed_15

Genes (37): ABCC5, ABL1, ANK2, ASPM, ATG2B, BRD7, BTD, CACNA2D3, CDC50A, CLK4, CREBBP, CTNNA3, DDIT3, EPSTI1, FBXL17, GLIS3, HSPA1A, IFIT5, IFNGR2, KRR1, LIPH, LYPD5, MAOA, MARK1, MOGS, NAA40, NRXN1, PPAT, RPL17, SBNO1, SCARB2, SVIL, TBC1D24, TFAP2C, TGFB1, TSPAN7, ZNF804B
Column: 41593_2022_1161_MOESM2_ESM.xlsx-Table_S3-Unnamed_16

Genes (34): ABCC8, AGPS, ALDH1L1, ALG13, ANKRD11, ATG9A, CFAP44, CLCN2, CTNNB1, CTNND2, CX3CR1, DEPP1, DHRS3, ESAM, GET4, IFIT1, LY96, MCPH1, MIB1, NAT10, OGFRL1, PCDH10, PLEKHO2, PNPLA6, PPFIBP2, PPIG, RAB13, RPS17, SLC25A12, SOX4, SYT14, TBX18, UBE2L3, UBE3A
Column: 41593_2022_1161_MOESM2_ESM.xlsx-Table_S3-Unnamed_17

Genes (33): ABCD2, AMT, ANXA1, ARIH2, ATMIN, C4A, CAMSAP2, CHD2, CHRNA7, CRYL1, CYFIP1, DEAF1, DHX30, G6PC3, GABRB3, IRF9, LST1, MC1R, MDM2, MECP2, MYL9, NOS2, OFD1, PARD3B, PLCL2, RAB3GAP2, SERPING1, SEZ6L2, SPECC1L, SUSD3, TCF3, TMEM217, TNFSF15
Column: 41593_2022_1161_MOESM2_ESM.xlsx-Table_S3-Unnamed_18

Genes (34): ABCG4, ACLY, APBA2, ARPC1A, C9orf72, CAMSAP2, CMPK2, DCC, DIP2A, DNM1, DOCK10, EDN1, FOXP1, FUT2, GABRA5, GIPC3, GLB1L2, KMT2C, MAPK3, MUC22, NF1, OGT, PAFAH1B1, PDLIM5, PHF2, POM121C, PYM1, RHOA, RPL38, SERPINA3, SLC26A11, TBCE, VN1R4, ZMYM2
Column: 41593_2022_1161_MOESM2_ESM.xlsx-Table_S3-Unnamed_19

Genes (35): ABHD14A, AMIGO2, APBA3, AR, ATP5F1A, CAMTA1, CAND1, CAPN5, CARD6, CC2D2A, CDKL5, CFAP90, CLEC2D, CTSW, DDX53, DNMT3A, FH, FZD1, GABRA1, HAUS7, ITGA7, LAMP3, LRP2, LRP8, MAGEC1, MEIS2, NLGN3, NTRK1, PTEN, SEMA3F, SRGAP2B, STAT3, TREML1, TSG101, ZNF292
Column: 41593_2022_1161_MOESM2_ESM.xlsx-Table_S3-Unnamed_20

Genes (35): ABHD14B, ADNP, ALDH2, ARID1B, ASMT, ATP5F1B, CARD9, CHPF, DKK1, DPP6, DPYSL2, EIF2AK2, FBXW7, GABRB3, GRIP1, HILPDA, HRAS, IGFBP4, JTB, KCNN3, LRRC26, MCM6, MYCN, MZT2A, NRP2, PHTF1, PID1, PRSS12, RAB32, RAI1, RELN, RFX3, RTKN2, SAMD9, TOMM7
Column: 41593_2022_1161_MOESM2_ESM.xlsx-Table_S3-Unnamed_21

Genes (34): ABCA2, ABHD15, ADK, ARID1B, ARNT2, ASXL3, ATRX, AVPR2, CARD9, CD40LG, CENPT, DLG1, DSCAM, FBXO31, FHL1, GNAO1, HR, MAOA, MBD5, MX1, NIPBL, OFD1, OTUB1, PRRT1, RELN, SLC38A5, SNTG2, SOS1, SPRN, SZT2, TFDP2, UBE4B, WLS, ZGPAT
Column: 41593_2022_1161_MOESM2_ESM.xlsx-Table_S3-Unnamed_22

Genes (35): ABCA3, ABHD3, ACVR1B, ADAMTSL5, ALDH6A1, ARX, ASAH2, ATRX, CASC3, COL4A2, CYP2D6, DAGLB, DLG2, DOLPP1, DYNC1H1, ERCC3, GNG11, GRIN2A, HCN1, HLA-C, IFIT5, LAMA1, MECP2, MYO9B, PTPN2, RNF130, SHD, SLC6A8, SLCO2A1, STXBP1, SYMPK, THBS4, TMEM179B, TNFRSF12A, VIPR1
Column: 41593_2022_1161_MOESM2_ESM.xlsx-Table_S3-Unnamed_23

Genes (33): ABCG1, ABI2, ASMT, ATOX1, ATP6V1B1, BAG3, BCAN, BLNK, BMPR2, BRWD1, CCDC116, CYYR1, DLG4, DYRK1A, EPSTI1, ERLIN2, ETFB, GBP1, GNGT2, HAPLN4, IL1B, KCNT1, LAMA2, MEF2C, OXT, OXTR, RAB3GAP1, RENBP, RPS6KA2, SH2B1, SHANK3, TEKT5, TSC1
Column: 41593_2022_1161_MOESM2_ESM.xlsx-Table_S3-Unnamed_24

Genes (35): ABI3BP, AGTPBP1, ALDH7A1, ASH1L, ASTN2, CARMIL2, CCL13, CDC42BPB, CYTH4, DVL2, EFNA3, ELAVL3, ERH, FLVCR1, FOS, GABRA5, GCAT, HMCES, NCALD, OTUD7A, PCCA, PLIN2, PTPRU, RUNX3, SAMD9L, SCAF11, SCN8A, SLC19A1, TCF4, THADA, TMEM176B, TSC2, WDR11, XAF1, ZEB2
Column: 41593_2022_1161_MOESM2_ESM.xlsx-Table_S3-Unnamed_25

Genes (32): ABLIM2, ADRA1A, ATP10A, ATP13A2, BACC1, BBS5, CADM1, CEBPG, CHD8, EHMT1, FKRP, FMR1, FOXP1, GZMA, IGDCC4, INTS11, MAN2B1, NSD1, ORAI3, PALLD, PIK3AP1, PNP, PRSS23, RIGI, SLC35A2, SWT1, TANC2, TNC, TRIO, UBE2R2, UBE3A, UBR5
Column: 41593_2022_1161_MOESM2_ESM.xlsx-Table_S3-Unnamed_26

Genes (33): ABTB1, ALDH5A1, ANK2, ATP2A2, ATP2B2, CDKL5, CNOT3, COX15, CUL2, DCUN1D5, DPYD, FANCA, FEZ2, FMR1, FOXP2, GAD1, GPR4, IFI6, LETMD1, MED19, MS4A2, N4BP2L2, NAA15, PEA15, PPP1R14D, RSAD2, SCAMP3, STAG2, SYNGAP1, TNR, UBXN11, ZCCHC2, ZRSR2
Column: 41593_2022_1161_MOESM2_ESM.xlsx-Table_S3-Unnamed_27

Genes (36): ACACB, ALX4, ATP2B2, AUTS2, BST2, CDKN1A, CEP43, COG7, COL25A1, COQ10A, CYLD, ESF1, FASN, FLNA, GABARAP, GABRB2, IL12RB2, IL2RB, KCNMA1, KDM1B, LATS2, LCT, MPP3, MYT1L, NLGN3, NT5M, PARP9, PKP1, PTEN, SLC35A2, SPRR1B, SYNGAP1, TAB3, THBS2, TMEM237, WFS1
Column: 41593_2022_1161_MOESM2_ESM.xlsx-Table_S3-Unnamed_28

Genes (35): ACADM, ASL, ATP2B4, AVPR1A, CDK2AP2, CHTOP, CUBN, CYLD, DAW1, DDIT4, EHMT1, EIF4E, FMN2, FMR1, GABBR2, GABRB3, GADD45B, HDAC4, LPL, LY6E, MMUT, MROH1, NCAN, NLGN4X, NR3C2, NUDCD3, SCN2A, SLC10A1, THBS1, TNFRSF21, TRIM41, TSPAN33, TUBB1, TYK2, WASF2
Column: 41593_2022_1161_MOESM2_ESM.xlsx-Table_S3-Unnamed_29

Genes (34): ACADSB, AGFG2, AHI1, APH1A, ATP6V0D1, BANK1, BCKDK, CADM1, CDC14B, CDKN1A, CUL3, CYLD, D2HGDH, DPYD, DTNA, ECHS1, EMILIN3, GFAP, GOLGA4, HDAC4, IL1RN, KDF1, KIF5C, MECP2, NCS1, OASL, PTPRB, RPL10, SGPL1, SLC25A13, SNX5, SRSF8, STXBP1, TSPAN9
Column: 41593_2022_1161_MOESM2_ESM.xlsx-Table_S3-Unnamed_30

Genes (32): ANKZF1, ASIC2, ATP6V1B2, BBX, BDNF, BRAF, BRD4, CCDC22, CELF2, CRBN, CYLD, GIGYF1, GREM2, IFI44, IL18RAP, LRRC8A, MACROD2, MKI67, PEX7, PIK3AP1, RAN, RHOBTB1, RND1, RTL1, SLC16A8, SLC9A6, SOX11, STAT2, TEF, TNFSF10, TSPOAP1, VIL1
Column: 41593_2022_1161_MOESM2_ESM.xlsx-Table_S3-Unnamed_31

Genes (35): ACHE, ALS2CL, ANKRD55, AP2M1, ATP6V0A1, C2, CBL, CD6, CDC42BPB, CHST11, CLPTM1L, CYLD, DNAH5, DNAJB1, EPHA4, ERI1, GABRE, GNAI1, GRK5, GRPR, MEAK7, MX2, OAS2, RAB39B, RANGAP1, RPS6KA4, SATB2, SLC1A4, SUMF1, SYNE1, TEP1, TERB2, TMEM140, TSC2, VASH1
Column: 41593_2022_1161_MOESM2_ESM.xlsx-Table_S3-Unnamed_32

Genes (36): ACIN1, APOL2, ARID1B, ATP1A1, BIRC5, BIRC6, CD302, DCTN4, DIPK2A, DRD3, DTX3L, DYRK1A, GCAT, GRIA2, IFNAR1, IGSF10, IKBKG, IRS2, ISG15, NFE2L2, NQO1, POMGNT1, PRKAB2, PTCHD1, RHOB, RNASET2, RPS6, RTN4IP1, RYR3, SEMA3A, SETBP1, SHANK3, SYNGAP1, TNFRSF21, TSEN2, XRCC3
Column: 41593_2022_1161_MOESM2_ESM.xlsx-Table_S3-Unnamed_33

Genes (34): ACLY, ACTG2, APRT, ARC, ATP1A2, C4B, CTNS, DEPDC7, DLD, DRD4, EIF3K, EPHB1, ETFB, GALNT18, GBP4, GRIN2B, HOXA1, HPRT1, ITPR1, LY75-CD302, NLGN3, NRXN1, OASL, OR4C46, PIGO, PLK4, RAF1, RPS6KA4, SLCO1C1, SPNS2, TMPRSS3, TTN, UBE2R2, ZNF821
Column: 41593_2022_1161_MOESM2_ESM.xlsx-Table_S3-Unnamed_34

Genes (32): ACOT7, ARSA, ATP1B1, BCL2, CACNA1C, COG5, DDX54, EEF2K, EP400, EPHB3, ERAP2, FCRLB, GLB1, GRAMD2B, GRIN2A, GRIN2B, HECTD4, IFIT2, IFIT5, ITGA5, LIMK1, NOVA2, NRXN1, PAG1, PDE4D, PRSS12, PTEN, RIGI, TMEM106A, TMEM258, TRIM25, ZBTB20
Column: 41593_2022_1161_MOESM2_ESM.xlsx-Table_S3-Unnamed_35

Genes (33): ABCA3, ACP2, ARID1B, ATP9A, BRAF, CACNA1F, CAVIN2, CEP63, CLN3, COL6A6, CTNNB1, DOCK1, FCGR2A, FRMPD2, H4C15, IQGAP2, IRF2BPL, IRS1, KRAS, LIPH, MALL, MCPH1, NABP1, P2RY2, PRADC1, PSME2, RALGAPA1, RPL10, SHANK2, SMAD1, TAF15, ZNF540, ZNF774
Column: 41593_2022_1161_MOESM2_ESM.xlsx-Table_S3-Unnamed_36

Genes (31): ACP6, AFG2A, AGAP1, ANO9, ARID1B, BUB3, CACNA1H, CAMK4, CNTNAP2, COPS3, CXXC1, DCBLD1, DERL1, DPP3, EIF4G1, FBXO6, FOXP2, GCKR, KATNAL2, KCNMA1, MAFF, MAPK3, MRTFA, NCK2, OSMR, POMGNT2, SELENBP1, SHANK3, SLC7A1, UBA7, WARS1
Column: 41593_2022_1161_MOESM2_ESM.xlsx-Table_S3-Unnamed_37

Genes (33): ABCA1, ACSBG1, ADD1, AGAP2, BCL6, BLTP2, CACNB2, CCDC57, COL4A6, ERAP2, FCRL6, FUT1, GIGYF1, GTF2F1, HNRNPUL2, HRAS, IL1RAPL1, KCNQ3, LAT, LZTFL1, MAPT, NTNG2, OAS3, P2RY2, PLPP3, PRKCB, RTP4, SAMD9, SLC6A3, TNFRSF21, TUSC3, UGT1A3, ZNF441
Column: 41593_2022_1161_MOESM2_ESM.xlsx-Table_S3-Unnamed_38

Genes (34): AASS, ACSL4, AGAP3, AGRN, CADM1, CD84, CDK11A, CHAMP1, CNTNAP2, CYSLTR1, DACH2, DAG1, GNA12, GPR35, HGSNAT, INHBB, KDM6B, LTN1, MAN1C1, MED27, NFIL3, NLGN4X, NPRL2, OAS1, PPP3CC, PPP5C, RACGAP1, RCAN2, RHOBTB2, RPL10A, SMURF1, TBR1, TGFBI, TRAF1
Column: 41593_2022_1161_MOESM2_ESM.xlsx-Table_S3-Unnamed_39

Genes (32): ABCC8, ACSL5, ARAP2, ARL13B, ASNS, CADPS2, CDH2, CHD7, CLN8, DGAT2, FAM3D, FOXP1, GNG12, GPR65, KIAA0232, KRT1, MBD5, MED24, MLXIP, MR1, MSC, NOS1, PARP12, PHLDA3, POGZ, PPP1R3D, PTPA, RASD1, RBM43, RSPO3, SMS, TTLL3
Column: 41593_2022_1161_MOESM2_ESM.xlsx-Table_S3-Unnamed_40

Genes (31): ACOX1, ACSS2, ADAP1, APP, ARL6, CDC42, CTTN, DOK2, EEF2K, GOLM2, GPX4, IGF2BP3, IL10RA, ITGB3BP, KMT2C, MAP3K5, MYH11, MYT1L, PDLIM1, RASGRP3, RTEL1, SAMD4A, SEMA5A, SLC6A4, SYK, TAF7L, ULK1, UTP6, VIM, VPS13B, ZNF438
Column: 41593_2022_1161_MOESM2_ESM.xlsx-Table_S3-Unnamed_41

Genes (32): ACTA1, AGA, AQP1, ATP1A3, BCL9L, BEND2, CC2D1A, CCR2, CDKAL1, CEP63, CLDND1, DLG3, E2F2, GRIK4, GRIN1, HEATR3, KCNA5, KMT2E, MKKS, MT1X, NAXD, NDE1, PDCD1, PISD, PML, PTEN, RASA3, RB1CC1, SMARCA2, SPATA2, VPS35, ZFP36
Column: 41593_2022_1161_MOESM2_ESM.xlsx-Table_S3-Unnamed_42

Genes (33): ACTL6B, ADM, AK1, ANKRD11, ATR, BICDL1, CARTPT, CSPG4, DNAH10, DNMT3A, EDN3, FKBP5, FLNA, FMR1, GABRA4, HORMAD1, INPP5A, INSR, KMT5B, MOV10, NLGN3, PAXIP1, PCSK6, PICK1, POLRMT, PRRC2C, RFLNB, RIN2, SIN3B, SKI, STXBP1, SYT17, TECPR2
Column: 41593_2022_1161_MOESM2_ESM.xlsx-Table_S3-Unnamed_43

Genes (31): ABCA1, ACTN1, AIRE, ALDH3A2, ALG3, ANXA2, APOL6, APOLD1, BRSK1, CAMTA1, CCNY, CDH10, DDHD2, FBXO9, GRIA3, INO80, LDB1, LGALS9, NAGA, NLGN4X, NPHP1, PAQR7, POMT1, PON2, PPM1D, RPS3A, RPS6KA3, SLC24A3, TCEA3, TUBGCP5, ZNF763
Column: 41593_2022_1161_MOESM2_ESM.xlsx-Table_S3-Unnamed_44

Genes (33): ACTR1A, AK4, ALDH4A1, ARRDC4, BRSK2, CDH22, CHD8, CPNE5, DRD2, FEZF2, GPX4, HDC, HINT1, ICOSLG, INTS10, ITLN1, JADE2, LRRC4C, MGST2, MTF1, NRXN1, PATL2, PCBD1, PLCB1, POC1B-GALNT4, PPM1D, RAD9A, RUBCN, SETBP1, TRIM22, TSC1, TUBA3D, WIPF3
Column: 41593_2022_1161_MOESM2_ESM.xlsx-Table_S3-Unnamed_45

Genes (34): ACTR1B, ALDOA, ARX, BAP1, CDH8, CFAP36, DISC1, DLG4, DMD, DRD4, DUSP3, EFEMP1, EHMT1, GALNT4, ICOSLG, IDUA, IFITM3, IL11RA, IL1R1, IL2RA, KLF12, MAP1A, MRPL13, NSF, OAS1, OCLN, PHYHIP, PLXNB1, RERGL, RPL24, S100G, SETD2, SNCA, SPINT2
Column: 41593_2022_1161_MOESM2_ESM.xlsx-Table_S3-Unnamed_46

Genes (32): ACY1, ALG12, AVPR1A, CAPN5, CC2D2A, CD38, CDH9, CTBP1, CYRIB, DLG1, FOXO3, GNAO1, GSE1, ICOSLG, IFRD2, KLRK1, MBD5, MS4A3, MYBL1, PAK2, PLCL1, PPP1R1A, PTEN, RGL1, SH3BP1, SIGLEC1, SLC7A7, SMARCA2, SMARCC2, TMEM116, TRRAP, TUBB6
Column: 41593_2022_1161_MOESM2_ESM.xlsx-Table_S3-Unnamed_47

Genes (33): ACY3, ALG2, ATF3, CDKL5, CIAO2A, CLEC16A, CSNK1E, DDX60, DISC1, FGFR2, FURIN, GNAS, IFT74, IMMP2L, IQSEC2, IRF8, JAZF1, LANCL3, MED13L, MTOR, NRGN, PDGFD, PHF2, PRKN, PROM1, QDPR, SERP1, SLC35G1, SPTA1, STRBP, TAGLN, TBR1, TUB
Column: 41593_2022_1161_MOESM2_ESM.xlsx-Table_S3-Unnamed_48

Genes (33): ABLIM3, ADA, ALG3, AP2B1, ASPHD2, BACH2, BLTP2, C2CD2L, CDH10, CEP290, CEP41, CRABP1, CTSS, GDF10, GIMAP6, GRIN2A, HIVEP2, HRAS, IL12B, ITM2C, MKX, MTTP, NUAK1, PGBD1, PHF23, PMM2, PMP2, PPP2R5D, PTEN, SRD5A3, STAT1, TRPM5, ZFP69
Column: 41593_2022_1161_MOESM2_ESM.xlsx-Table_S3-Unnamed_49

Genes (34): ACSL6, ADAM17, AHNAK2, ALG6, ASTN2, ATP6V0D1, C11orf96, CACNA1D, CHD2, CLIP3, COG2, DEAF1, DPAGT1, DRD1, ETNPPL, IL12RB2, IRF7, LTBP4, MAGOHB, MYT1L, NAA40, PRDX3, PUS10, RELN, RGS10, RORA, SLC4A8, ST8SIA2, TAT, TCEA2, TFAP2E, TMEM165, TSPAN17, ZC3HAV1
Column: 41593_2022_1161_MOESM2_ESM.xlsx-Table_S3-Unnamed_50

Genes (33): ADAM22, ADCY7, ADGRG5, AMT, BCCIP, CASKIN1, CEP135, CHD7, CPEB4, ELL, FBLIM1, GRID2IP, HTT, IGF2, IL1R1, ITGB3, LBR, LGI1, MMD, NACC1, PRKG1, PRKX, QSOX1, RAB2A, RNF130, SCARB1, SHISA5, SLC15A2, STAT4, TTLL12, UBR3, VASN, ZNF75A
Column: 41593_2022_1161_MOESM2_ESM.xlsx-Table_S3-Unnamed_51

Genes (33): ADAM33, ARG1, CDC42BPA, CDC6, CHD8, CTRL, CYFIP1, DNASE1L2, ELOVL6, FXYD2, GIGYF2, ICAM5, IL23R, ITM2A, KCNJ11, LONP1, MYT1L, NCOA1, NTRK2, PCOLCE, PITPNM1, PPARG, PPIP5K2, PRMT8, SLC22A23, SLC4A4, SLC7A7, SLTM, SPNS3, TEDC1, TRIM21, UBE2J1, USP15
Column: 41593_2022_1161_MOESM2_ESM.xlsx-Table_S3-Unnamed_52

Genes (33): ADAM33, ADAMTS3, BBS7, CD244, CDC42BPB, CHD8, DDX60, DORIP1, GCSH, GIPC1, GNAZ, GPR153, IL23R, LUC7L, METTL14, MR1, MTNAP1, MYOC, NIPA1, NR3C2, PID1, PIGB, PIGV, RFX3, SHANK2, SKAP2, SLITRK4, SMURF2, STAG1, TINAGL1, TMEM17, ZNF124, ZNF331
Column: 41593_2022_1161_MOESM2_ESM.xlsx-Table_S3-Unnamed_53

Genes (33): ADAMTS9, ARHGEF6, BBS12, BTN1A1, CCDC102A, CD1D, CEP68, CHRNA7, CNTN4, CP, CREBBP, DHCR7, GFAP, GPIHBP1, HRH3, IL23R, KLRB1, MAGEL2, MAP3K12, NMNAT1, NOVA2, NRXN1, PER3, PZP, RAB3A, RGS12, SET, SLCO1B1, TMEM169, TRIM22, UPP2, USP18, WASHC1
Column: 41593_2022_1161_MOESM2_ESM.xlsx-Table_S3-Unnamed_54

Genes (34): ADARB1, AGA, ANK1, ARSA, ATM, CLTCL1, CRTC1, CSDE1, CYP1B1, FOLR1, GALNT16, GNRH2, HCST, HERC6, HINT1, HIVEP3, ICA1, IFI44, IRF1, LFNG, LRRTM3, MAN1B1, NSD1, NTF4, PAPPA2, SERTAD4, SFMBT2, SGSM3, SLC2A1, SLC6A1, STK38, TMEM47, ZNF124, ZNF365
Column: 41593_2022_1161_MOESM2_ESM.xlsx-Table_S3-Unnamed_55

Genes (34): ADCY5, ADRA1A, ATP1B1, CA7, CADPS, CDC20, CHST12, CNTN4, CXCL5, CYBRD1, DUS1L, ELF1, EPHB2, ESAM, GADD45B, HADH, HEPACAM, HMGB2, ITGB3, ITLN1, MTSS2, NSUN2, NUP155, P2RY12, PCBP4, RNF157, RNF213, SALL1, SCN8A, SEMA4D, SKAP1, SLC1A7, SMARCA2, UBA2
Column: 41593_2022_1161_MOESM2_ESM.xlsx-Table_S3-Unnamed_56

Genes (33): ADCYAP1, ANKH, ASAH1, AURKB, CACNA1C, CAPN3, CCPG1, CD84, CLIC5, CMTR1, CNTNAP2, DAB2IP, DENND1B, F8A2, FAM8A1, FOXP2, GFOD1, GUCY1B1, HOXA1, ISG15, ITPKC, MAP2K7, MECP2, MT1E, NTF3, PAX5, PDE4DIP, PITRM1, PRRT2, RNF133, RPS21, SCARA3, SPTAN1
Column: 41593_2022_1161_MOESM2_ESM.xlsx-Table_S3-Unnamed_57

Genes (33): ADH5, AKR1C3, ARHGAP24, ASL, ATF6, BAIAP3, CACNG2, CARTPT, CLU, CNTNAP4, CPLANE1, DDX24, FBP1, FCER1A, FCRL6, GRIN2B, HCFC1, HMGB1, KDR, KRT34, MED25, MLN, PAFAH1B1, PHF12, PML, PRORP, RCAN1, RIDA, SCN2A, STUB1, TMEM126B, TMEM268, ZSCAN18
Column: 41593_2022_1161_MOESM2_ESM.xlsx-Table_S3-Unnamed_58

Genes (34): ACTN1, ADI1, ASPA, BLTP1, BRWD1, C1orf198, CA1, CNTNAP5, CPNE5, DHX30, FBLN5, FREM3, GRIN3B, HELZ2, ITIH3, KRAS, MECP2, MOCS2, NAGA, NKTR, OTC, P2RY2, PCDH9, PHF2, POU6F1, RASD1, S100A12, SCN1B, SLAIN2, SUMF1, TAP1, TSC2, UBE2L6, ZBTB20
Column: 41593_2022_1161_MOESM2_ESM.xlsx-Table_S3-Unnamed_59

Genes (33): ACTG1, ADM, AGFG2, ANOS1, ASB13, ASGR1, ASPM, BLTP1, CTNNA3, DENND5A, DES, EIF2AK3, ERCC8, GBP5, GRIK2, IFIT1, JAM3, MPHOSPH8, NLRP1, PAQR4, PHF21A, PRPF39, RPL9, SAMD9L, SCN8A, SH3BP1, SLC10A3, SLC6A3, SRSF4, TADA2A, TNRC6B, UPF1, VPS35L
Column: 41593_2022_1161_MOESM2_ESM.xlsx-Table_S3-Unnamed_60

Genes (34): ADNP, AGPAT2, AHI1, ASS1, CD300A, COXFA4, CPED1, CRYGS, CTNNB1, DHX8, DIP2A, FBXO33, FHIP2B, FOXG1, GDI1, GNS, HECW1, KIF11, LTBP4, MORC4, NALCN, NAPRT, PLAAT3, POGZ, PPIG, RAB31, RGS5, SBSPON, SH2B2, SIL1, SIX2, SRSF3, TAOK2, TEAD3
Column: 41593_2022_1161_MOESM2_ESM.xlsx-Table_S3-Unnamed_61

Genes (34): ACOT6, ACYP2, ADCY3, ADORA2A, ATP2A2, ATP7A, BBS10, CAVIN1, CCSER1, CDYL, CUL3, CYREN, DIP2B, DSP, FTSJ1, GLCE, HACE1, KCNN4, KPTN, LITAF, MAPK1, MOB4, NOP14, PATL1, PPM1D, PPP1R9B, PRSS53, RASGEF1B, SLC6A3, SSRP1, THAP7, TRIM37, TUBB2B, WIF1
Column: 41593_2022_1161_MOESM2_ESM.xlsx-Table_S3-Unnamed_62

Genes (32): ABCA3, ADAR, ADORA2B, AIM2, ANKRD11, AQP4, ATP7A, BBS10, CEP290, CFL1, CFP, CLPP, CYP11B1, DIP2C, EMCN, GGNBP2, GJA4, IKZF3, LRFN5, LRRC32, MTMR11, NEO1, NEU1, PPP2R5D, PTPRN2, RAB2A, SAP30BP, SKAP2, TMEM273, TRA2B, TTC16, ZNF281
Column: 41593_2022_1161_MOESM2_ESM.xlsx-Table_S3-Unnamed_63

Genes (33): ADPRHL1, ATOH7, ATR, BSN, CASP7, CD244, CD274, DDX53, DIRAS2, DOCK8, DYNLRB1, FLNA, FTO, GK3, HERC5, HOPX, KIF4A, LRRC32, MOCS1, NRXN1, PAH, PARP10, PIK3R1, PLCG1, PPM1G, PPP5C, PRR13, RAPGEF4, RNF38, SNAP25, TSSK2, ZBTB40, ZNF559-ZNF177
Column: 41593_2022_1161_MOESM2_ESM.xlsx-Table_S3-Unnamed_64

Genes (33): ACTB, ADRA1B, CSKMT, DEAF1, DOT1L, DUSP2, EIF2AK2, FGFR1, FMNL1, GPR160, GZMA, H2AC11, HSD17B6, LRRK2, MAPK1IP1L, NSD2, NTF3, PI15, POMT2, PRR12, PSMB10, PTPN11, PVALB, SCN2A, SERPINA2, SERPINB9, SLC17A5, SLC25A12, SLC25A5, TIMP1, TMEM74B, TTC28, ULK1
Column: 41593_2022_1161_MOESM2_ESM.xlsx-Table_S3-Unnamed_65

Genes (33): ADRA2B, ANTXR1, ARL4C, C1R, CAMK4, CD6, CHD8, DGCR2, DHCR7, ELOVL4, FAM13C, FAM53B, FGD3, GSTM1, HOXA1, KDM5C, KIFBP, KLC1, LSM12, LSP1, NHLRC1, PCOLCE, PDLIM3, PFN1, PTEN, SBF1, SCP2, SMTNL1, SNX22, SPN, SRGAP3, TJP2, TUBGCP5
Column: 41593_2022_1161_MOESM2_ESM.xlsx-Table_S3-Unnamed_66

Genes (32): A2M, ADRB2, ANAPC16, ATRX, BCKDHB, CDH9, DHX58, DISC1, DMXL2, FCHSD2, FOXG1, HDAC4, HMGCR, IFT172, KAT7, NRXN3, PTK7, PTPN13, PTPRS, PYCR2, RANBP17, RORC, S1PR1, SAXO6, SHANK2, TBC1D13, TGIF1, TRA2A, UBE3B, USP7, WBP2, WDFY4
Column: 41593_2022_1161_MOESM2_ESM.xlsx-Table_S3-Unnamed_67

Genes (33): ABCA12, ADSL, AVPR2, CACNA1B, CC2D2A, CD244, CD274, COMT, DLGAP2, DNAJC6, ETV7, F5, GPR162, HILPDA, ITM2A, L2HGDH, LEO1, LIMK1, MIER1, PIGT, PMVK, R3HDM1, RARS2, RFX3, RPL6, SHANK1, SPATA22, TBL1XR1, TRIM25, UQCC2, WIPF3, WNK2, ZNF292
Column: 41593_2022_1161_MOESM2_ESM.xlsx-Table_S3-Unnamed_68

Genes (31): ABCA13, AEBP1, AIP, ALOX15B, B4GALT1, CDC42BPB, CFP, DLX2, DNAJC30, DSCAM, FTL, GJB1, GRIK2, IFI6, INPP5E, LANCL3, LAP3, MAGEL2, MIER1, PLEKHA4, PLK1, PPP1R12B, PTBP1, PTPRM, RORB, RPS16, SBF1, SNRNP40, TCF25, URB2, WNT3
Column: 41593_2022_1161_MOESM2_ESM.xlsx-Table_S3-Unnamed_69

Genes (32): ADAM22, AEN, AP3B2, ARIH2, B4GALT7, CACNA1D, CCDC61, CEBPD, COX10, DLX6, DSCAML1, FOXP1, IGSF6, KDM4B, LPAR6, LRSAM1, LURAP1, MTMR3, MYH3, NELL1, PDE6G, RERGL, SATB1, SLC35A4, SOBP, STAC2, TAP1, TMEM176A, UBE3A, UBL7, ZNF276, ZSWIM6
Column: 41593_2022_1161_MOESM2_ESM.xlsx-Table_S3-Unnamed_70

Genes (33): AHNAK2, APLNR, BBS1, CDC42BPA, CPAMD8, CRYGS, DLG2, DMD, EP300, FAM168B, GRAMD1C, GRIN3B, HERC2, JAK2, LAMA2, MAP3K21, MEF2A, MUC5B, NBEAL2, NCAN, RAB11FIP3, RAB37, RFX3, SATB2, SCN1A, SETBP1, SMARCA1, SMARCD3, SP110, TLE5, TMC5, ZKSCAN4, ZNF383
Column: 41593_2022_1161_MOESM2_ESM.xlsx-Table_S3-Unnamed_71

Genes (32): AFF2, ANKS1A, ARG1, ATP6V0E1, BANF1, BBS2, BOD1, CALM2, CASK, CXCL10, DMPK, DOCK8, DYRK2, EP400, EPHA5, FCHSD1, INSM1, METTL13, MYCL, NDFIP1, POGZ, RENBP, RUNX3, SCAF4, SCN2A, SLC4A8, SLC7A2, SPATS2L, SPRED1, SRPK2, ZNF423, ZNF585B
Column: 41593_2022_1161_MOESM2_ESM.xlsx-Table_S3-Unnamed_72

Genes (30): AFF4, ANTXR1, BBS4, CDC42BPB, CPLX1, DCLK3, DECR1, DMWD, DPP10, EFNA5, EPHA4, FAM20B, GATM, GPR179, IQCN, KMT2A, MAZ, MED23, MT2A, NF2, PARK7, PLXNA1, SCAMP3, SETD5, SLC46A1, TREM2, TTN, UPF3B, VASH1, ZNF559
Column: 41593_2022_1161_MOESM2_ESM.xlsx-Table_S3-Unnamed_73

Genes (32): AFM, AGA, APOC3, CACNA2D3, CERK, CNBP, CPAP, CSDE1, CSE1L, DAB2IP, DHRS9, DPP6, FBXL16, GLIS3, GTF2H5, HPCAL4, JUP, MAP1A, MAP2K1, MKKS, NDUFS1, NKD1, ODAD2, OXCT2, RASAL3, RBMS3, RIMS3, SHANK2, TIFAB, TMX1, VASH1, VCAN
Column: 41593_2022_1161_MOESM2_ESM.xlsx-Table_S3-Unnamed_74

Genes (30): ABCG4, ACTB, AGA, AHNAK, ANK3, AOAH, ARG1, ASB1, BCKDHA, BRCA1, C4B, CACNB3, CASK, CCR7, CDKL5, CHD2, DPYD, FBXL19, JUP, LRP1, NEDD4, NKD1, NR2C1, PPBP, RAP1A, SAXO6, SHANK3, TENT5B, TSPYL2, UBL4A
Column: 41593_2022_1161_MOESM2_ESM.xlsx-Table_S3-Unnamed_75

Genes (28): ADNP, AFF2, AGAP1, ARSD, ASAP3, BCKDHB, BRCA2, CDKL1, CHRNB2, CTCF, CTNNBIP1, CYP4F22, CZIB, DRD3, ELOVL7, EPS15, FBXO41, HYCC1, IKBKG, ITPKC, LARS1, MYH10, NOD2, QRICH1, RERGL, SATB2, SIN3A, TSC2
Column: 41593_2022_1161_MOESM2_ESM.xlsx-Table_S3-Unnamed_76

Genes (31): ADAM19, AGBL4, ATP13A4, ATP8B2, BBS9, BCS1L, CAPRIN1, CDKN1A, CREBBP, DYRK1A, FAT1, FZD2, GCDH, GSDMC, IFITM1, KANSL2, KCNS1, L1CAM, LINGO2, LSS, MRPS22, NAIP, NOD2, PPP1R3B, RRP1B, SKI, SLC29A1, SNX14, STON2, THOC1, TLR6
Column: 41593_2022_1161_MOESM2_ESM.xlsx-Table_S3-Unnamed_77

Genes (30): AGAP2, AGK, AKAP12, APBA2, BSCL2, C3, CACNB3, DLG4, EHMT1, ETF1, FADS1, FAT2, FEZF1, FMN2, G2E3, GDPD1, HOXA1, KREMEN1, LUC7L, MPLKIP, NRIP1, PHF20, PIK3AP1, PSMB3, SLC6A1, SRCAP, TNFSF10, TOP3B, UBB, ZNF362
Column: 41593_2022_1161_MOESM2_ESM.xlsx-Table_S3-Unnamed_78

Genes (29): AHNAK, ATP1B2, BCKDK, BSND, CCDC154, CDH3, DEPDC5, EIF3A, EIF4E, FAM13A, FAT3, GPSM2, GUSB, IFI44, IMPACT, ORAI2, PARK7, PGAP3, PLA1A, RHOH, S1PR5, SCD, SERAC1, SHANK2, SMARCC2, SPIB, TMT1A, TRAPPC14, UBE2L6
Column: 41593_2022_1161_MOESM2_ESM.xlsx-Table_S3-Unnamed_79

Genes (29): ACKR3, ACTB, AGTR2, AP4M1, BIRC6, BTD, CACHD1, DGKA, DHCR7, EN2, EPN3, FAT4, GABRG3, GM2A, HDLBP, HPCAL1, IGDCC4, MCM6, MORC2, NAA15, PDE4A, PIK3CD, PPP1R17, PSME1, R3HDM2, RPGRIP1L, SLC6A17, SP100, SPAST
Column: 41593_2022_1161_MOESM2_ESM.xlsx-Table_S3-Unnamed_80

Genes (31): AFG3L2, ANKRD11, APLNR, APOL1, CA2, CCDC18, CCL2, CCL5, CRY2, CYTH1, EPC2, FCHO1, GP9, IFNGR2, KMT5B, MCAT, MSMO1, PDLIM4, PRKD3, RELN, RPS3A, SLCO2A1, SMC3, SRM, SRPRA, TGM1, TNFSF10, TNFSF12, TRIO, ZBTB16, ZNF831
Column: 41593_2022_1161_MOESM2_ESM.xlsx-Table_S3-Unnamed_81

Genes (31): AHCY, ARHGEF38, BST1, CALB1, CAMK1, CBS, CCDC88A, CCDC90B, CLU, DDX60L, DLD, EBP, ERRFI1, ESR2, FRMPD4, LRRC14, MYCT1, NEK2, NT5DC1, PARP9, PEX13, PLXNB2, RBM22, RPP25, STXBP1, TRIB2, TRIM5, TRIO, USH1G, VIP, YWHAE
Column: 41593_2022_1161_MOESM2_ESM.xlsx-Table_S3-Unnamed_82

Genes (29): AGTPBP1, AHCYL2, BRPF1, CACNA1D, CDCA7L, CENPN, CEP41, ESRRB, FABP3, FKBP8, GPNMB, H1-1, HSD17B7, IL2RB, INPP5B, ITPR3, JMJD1C, KDM3A, MMP8, NLRP3, ODC1, PAFAH1B1, PFKL, ROGDI, SLC6A3, SYNGAP1, TMEM9, TPMT, TUBA1A
Column: 41593_2022_1161_MOESM2_ESM.xlsx-Table_S3-Unnamed_83

Genes (28): AHI1, ATAD2, CDX2, EMSY, EMX1, ERCC8, EXT1, FYN, GCSAM, GPHN, GUCY2D, H2AZ2, IFIT3, IL23A, LRFN3, MILR1, NALCN, NSDHL, OTX1, PDLIM1, PLA2G5, RIT2, SCARB2, SGPL1, TAOK1, THAP1, TOM1, TPK1
Column: 41593_2022_1161_MOESM2_ESM.xlsx-Table_S3-Unnamed_84

Genes (30): ADA2, AHNAK2, AP2A2, ARX, ASCC3, AVP, CFAP54, CLCNKB, DRAP1, EZH2, FABP5, GPRIN1, HABP4, HMGCS1, HOOK2, IRF7, KIF5C, NKG7, NUP62, PEX14, PML, PTMA, RAI1, SCIMP, SLC36A1, TAF4, TBL1XR1, TCF4, TNFSF10, UBL4A
Column: 41593_2022_1161_MOESM2_ESM.xlsx-Table_S3-Unnamed_85

Genes (31): ACP2, ADCY5, AHRR, BTG2, CACNA1F, CHD1, CISH, DNASE1L3, DYNLT2, FBXO33, GARNL3, GPR158, GPR61, IFIH1, LAMC3, MCPH1, MMP25, NR3C2, PCMT1, PNMT, PPT1, PTPN4, RNF135, TAF1C, TBR1, TCEA3, TOPBP1, TP53, TRIM69, TSC22D1, ZNF530
Column: 41593_2022_1161_MOESM2_ESM.xlsx-Table_S3-Unnamed_86

Paper: PMC9630117 (part 1 of 13)
